Gene lists read by software from the paper's tables and supplementary files (Rummagene). Names were converted to human gene symbols, whatever the organism studied; row order is not kept.

Genes (1642): BAZ1A, ZNF765, KLHL11, TNIP2, DNAJC10, CBFA2T2, RAD51D, ANKHD1, IPO7, ZMYM1, AIP, POLR1A, N4BP2, SYNGR2, MTMR14, S100A3, SRSF10, CFB, CCDC68, ZKSCAN8, SON, IL15, ATAD2B, MED1, POLQ, APPL1, TCP11L1, CDC40, PRKAR2A, STARD4, HERC3, ATP5MF, MT1F, YIPF1, DUSP10, CST6, MSMP, CLINT1, NBPF11, OVCA2, GLRX, CORO1A, HACD2, C1QL1, MIS18BP1, ARRB2, VPS13D, DYNC2I2, PLEKHJ1, ATP6V1F, HSPA1B, ERCC4, AURKAIP1, KRT80, HK2, EPS8L2, PRKAR1A, SLC7A11, PCLO, BARD1, ZNF714, MIEF1, STRIP1, ITPR1, ARB2A, HERC1, G2E3, COL5A2, EPG5, ADAM10, INSR, RPL39L, CD83, STT3B, ZNF638, RASA1, DENND2C, EP400, ZNF189, GSDMD, LAMTOR4, PSMB5, BZW1, SLC6A6, IPO5, ERCC6L2, BBC3, WHR1, S100A10, STIL, FIGNL1, HEXIM2, CEP97, ANKRD12, FBLN2, ATG13, ESPN, RHOD, LBR, MYO5A, TAOK1, BIRC6, BDNF, INHBA, SLC39A10, KIF21B, USE1, NDUFS5, SHISA5, GABPA, SACS, KLF13, PFDN6, TCF12, CNTNAP3, SWT1, SLC1A1, ZNF451, MAP1B, ITGA1, EDRF1, SEMA6B, TTC14, SERINC3, PSME1, SUSD2, SBNO1, YY1AP1, TNFAIP2, ATP11B, SEC24A, MANEA, KRT19, RPS29, KAT5, KIAA0586, CPAP, ZFHX3, ARHGEF16, C5orf24, STAP2, ANXA11, GPANK1, TET2, MBNL2, EFCAB14, AXL, TGFBR3, ZNF107, RELCH, BIRC3, MRPL33, FSD1L, AGO4, RFX3, INHBB, BIVM, CRK, APH1A, CRACD, POLR1B, SYDE2, CENPF, MYADM, GPATCH2L, RNF6, TICAM2, ZFYVE16, ZNF234, RALGAPA1, CDK2AP2, INTS12, MEGF9, CASP8AP2, KRIT1, CDH16, ZNF292, PHLDB2, AGPAT5, GOLGA8A, SLTM, ASTN2, ACVR2B, MED13, SLC25A25, DAAM1, ATM, SAMD8, ZFX, PRP4K, SAMD9, FERMT1, ZNF678, JMJD1C, ELAPOR2, SNRPN, ELOB, DOCK9, AQP3, ZNF28, NCOR1, LEPR, FAM135A, ZC3H12C, CRIP2, KLHL27, NDUFC1, CNTF, ZNF37A, SAMD10, AMER1, ILK, BTBD7, ZNF519, NHS, ERV3-1, OTUD5, CTH, TK2, KPNA3, FER, NBPF9, ASPM, PHACTR2, TEP1, SYNPO, PDGFB, KIDINS220, PSMD9, STRN, SSBP4, SCRN2, ARHGEF11, CUTA, CBL, ZNF468, ISOC2, MOB2, MOB1A, RC3H2, G3BP1, ZNF551, GRB7, ITSN2, TRIM33, USP1, USP24, SZT2, SUPT20H, TRAFD1, SLC30A6, TACSTD2, YJU2, CDKL5, STOX2, PCYOX1, ABLIM2, MAGI3, ACSM3, CLDN4, PSMB8, AGAP1, CLDN3, ENTPD4, PYM1, AOPEP, UBL5, SH3GLB2, MAP2K3, BAGE5, FAM13B, KLHL29, XIAP, BOD1L1, PRKAA1, GNL3L, APRT, PPIF, ZFC3H1, SBF2, TAF6, NR1D1, KIF21A, SLC25A26, ADAT1, ZNF281, RFNG, SMG1, RAI14, SSH1, RFX7, LDLR, DOCK4, USP9X, RBM33, SOCS4, FAM199X, ZGRF1, P4HA1, MOGS, PPARGC1B, CHD9, OTULIN, NCBP1, STX2, LTN1, ATP11A, PTPN14, CFH, SLC16A7, PLA2G4A, MRTFB, CHML, CCDC24, GOLGA4, ZNF605, PPFIA1, RND2, ZKSCAN1, TAF1, FAM219A, ALG10, UGT8, ATXN7, CCDC144A, GTF2A1, ZNF782, CERS6, INTS6, PPP6R3, NIPA1, NXN, BNIP1, IL15RA, DGUOK, SAFB, CARNMT1, SPATA13, TMEM222, IQGAP1, ATP13A3, ZNF142, DIAPH3, HPCAL1, GALNT1, WASF3, PSMB4, PDZD2, SAXO6, PTPN11, TMEM132A, CSRNP1, PRDM10, ZFYVE19, ARHGEF26, GRAMD2B, CDV3, TJP1, ENO2, SLC4A7, ZNF621, ABCC2, MAN1A2, WDHD1, RPL28, UGGT2, UBA52, UBN2, KLF5, FRYL, IL18BP, GOLGA3, LAGE3, PPP4R3B, DROSHA, CIAO2B, SCD, MST1R, RUFY3, ALKBH2, NFYA, TCEAL3, ITPA, CLCC1, CNOT1, TTF2, EML4, SCARB2, TNRC6A, OSMR, RAG1, UBTD1, DAPK3, BHLHE40, ZNF580, HECTD4, SPG21, RNF145, SNRNP35, CCDC51, ZNF800, SCEL, MICAL2, TP53I11, NOS1, LRRC58, USF3, NSD3, BANP, RIMKLB, CSNK1A1, NHLRC3, ZNF780B, OSBPL3, NEK7, MET, ASRGL1, TTC28, ZNF510, CMTM4, MRPL54, MRPL52, MTNAP1, CDKN3, PKN1, GOLGA8T, PNPLA2, AAMDC, IFI35, MAMLD1, HPS3, ITPR3, ZNF573, LIFR, REEP2, PSMB10, ZNF41, LIG4, GAS2L3, DKK3, ROGDI, PLAAT3, DNAAF19, ZXDA, ZNF138, USP53, DIAPH2, EMSY, CLCN5, ATRX, SRGAP1, RBM15, PJA2, LATS1, NOM1, PLEKHA1, RNF217, ZNF280C, CD109, NFX1, GREB1L, HCFC1R1, FHIP1A, KLHL9, EXOC6B, THSD4, S100A5, NCOA2, ASCC3, CHFR, DCAF4, LAMTOR1, KIAA1549L, H1-10, PLAAT4, LIN9, WRN, HMBOX1, MAP3K2, EDEM1, ENAH, ATP7B, HLTF, VWA8, LMTK2, SLC25A24, NUP98, HMGXB4, PKIA, XRCC2, GJA1, ZFAND2B, ZNF224, MYL6, RBM41, PALM, ZNF618, TBC1D4, ZBTB38, ONECUT2, BDP1, PANK3, LAMP2, DDX54, THUMPD3, ITGBL1, APAF1, EDF1, EEA1, MDH1, PPP1R12B, RCOR1, SLC35H1, USP6NL, TSPAN1, TICRR, ATP7A, TENT5B, CPD, TMEM164, GPD2, SLFN5, SRSF6, RCAN3, ADCY1, PIK3C2A, CDK13, DENND2A, FIGN, PDE4D, NCOA6, AHI1, UBR4, HYCC1, ARHGAP32, LNX2, RAP2A, DSP, EFNA1, BAZ2A, KNL1, UBR2, ADRB2, SANBR, DIS3, BMI1, PDLIM2, RBBP5, TAB3, TP53INP1, PCBD1, PRPF38B, MLF2, ATP10D, HEATR5A, DYNLL2, TNKS, FKBP2, RBL1, SF3B1, TRAM2, MYSM1, DDAH2, STX4, STK16, SLC35B4, HMGN3, PURA, HSD3B7, ALG10B, SMIM19, PMVK, ANKRD18A, DIP2B, RPS6KA3, LYST, ZNF780A, DMKN, COL4A3, MISP, KCNMA1, GSTT1, GMDS, CMTM3, DCAF17, VIRMA, LARP4, VNN1, AKAP11, UVSSA, PLEKHA8, SOX7, EIF3B, KLF12, ETV3, RELB, ZNF445, GHDC, PURB, ATF5, CCDC12, DHFR2, SDE2, UBXN11, CHCHD5, BMAL2, KBTBD11, E2F7, NCEH1, DUSP4, DENND2B, ZNF354C, RAPGEF6, RHOBTB1, TNKS2, FAAP20, DST, NSD1, SLC12A2, SLC50A1, APC, FUNDC2, DIXDC1, PPP2R1B, SLC30A4, SPAG9, KIRREL1, CNTNAP3B, DYNC2H1, PHF8, FEM1B, BCAM, LLGL2, PTGS2, ERP29, REV3L, ZBTB11, SGMS2, MLST8, CALU, PDZD8, ERC1, LRRC42, CEP152, APOBEC3F, TSEN34, CCDC88A, EGFR, NEMF, MYO9A, ATP9A, ATP2A2, NUP50, RALGAPB, ADA, BLTP3B, NACAD, WASHC4, INPP4A, NEU3, TCERG1, TUT7, ZNF594, PCNX1, UGGT1, R3HCC1L, SECISBP2L, MINDY2, IFI27L2, UBXN7, MATN2, EXOC8, AP3M1, LNPK, SUGP2, UFL1, TJP3, ENTPD5, RANBP2, OSBPL6, DIP2A, BRD3, IFI6, GSN, ARL10, CSNK1G1, NXPE3, MYL6B, NEDD4, CKLF, VCPIP1, PHC3, SLC11A2, RERE, EHBP1, PPP1R9A, BRCA2, SERPINA1, HERC2, GTPBP6, CDK17, MFAP3, MAFG, CREBZF, OTUD4, LVRN, BAD, SELENOI, USP49, MTF1, EVC, DENND4C, SEC16A, HOMER1, LIN54, ZBED6, GPR63, B9D1, CCSER1, FDXR, NKTR, CPNE3, TUT4, MIDEAS, FKBP8, NUFIP2, RAD54L2, HACE1, TBC1D32, FBXO45, NUP155, THOC2, GCLM, LIN52, ATP5ME, TPRG1, NAB1, DCAF1, BACE1, UCP2, MCM2, UQCR10, PTAR1, MARCKSL1, FANCM, ATF2, CCNL2, USP15, MNMIP1, RRM2B, MRPL11, HSPH1, CEP295, ZNF785, CBR3, ZNF550, C4BPB, SESTD1, SLC6A15, TMF1, DDX46, ZC3H6, PPARA, CLDN9, BST2, SEC24D, RIC1, CCSAP, FBXO44, UBXN6, VPS53, NHLRC2, PPFIBP1, ZNF397, UBR1, GK5, FNIP2, RYR2, ATAD2, PRKCZ, LIMD1, TBC1D31, KCNH3, PIGM, LCOR, CDK12, POPDC1, HINT2, DOP1A, ELF1, CCNT1, FAM20A, REV1, FAIM, ARID4B, REL, MAN2A1, LMBR1, VWDE, AHNAK2, PAXBP1, LY6E, PRKAR2B, MED23, MYO7A, FSD1, FAM13A, ABCC5, TMPRSS3, CLASP2, TARBP2, PPP4R2, C11orf68, PRR13, ZNF322, ANAPC1, EXOC3L4, CLOCK, CSF1, ZNF275, SPECC1L, CCP110, LRBA, LONRF3, RPS19, HSPA4L, FYB1, YEATS2, AFDN, ATP11C, ELK3, IRF1, GOLGA8B, DCBLD2, CPS1, BRIP1, NAV3, ADGRL3, ATP6V0C, INVS, CALB2, ZNF81, MDN1, PTCH1, CFAP126, PHIP, SYNM, ZBTB6, IFI30, KIF15, TIMM17B, BACC1, XYLB, RTN2, POFUT3, ZNF790, HNRNPC, TIA1, KLC4, RAB11FIP2, RGP1, FRRS1, ZNF326, SDHAF2, CHD6, HEATR1, RPP21, RPL41, TPP2, BORCS8, ZNF141, CRYBG3, CSRNP3, CDYL2, DMBX1, PPP1R10, PLD3, FNDC3B, UBA6, ZNF264, ZNF619, SH2D3A, MVB12A, MMP19, NDUFB11, GPR107, CHD2, RIPK4, KBTBD7, ARHGAP11A, CSTPP1, GPATCH11, MRFAP1, CHM, SHTN1, ATG101, ANXA2, NBEAL1, FZD3, ZNF354B, CD63, ZBTB37, TPM2, AREG, ASPH, ZNF160, MCRIP1, NENF, FBXO2, TMED8, CYBRD1, PIK3CA, QSER1, USP28, RTN3, MED14, ITGA6, DPY19L4, MTX1, SGPP2, SDSL, ICE1, NR6A1, SGO2, ASXL2, MYNN, TAF2, BICD1, GABBR1, DPY19L3, NALF2, NDUFB2, SIKE1, BLTP1, TLE2, URB1, POLE4, GABARAP, MSI2, GIGYF2, BMP2K, PTPRF, ALPP, ZNF791, FANCB, MKI67, CCDC186, TRPM7, LEMD3, FMC1-LUC7L2, ELF3, PGAP1, TAF1A, ZNF268, PUM2, CEP170B, TTBK2, NUP205, BCL7B, SETD7, DNA2, TENM3, ZMYM4, PHF20, LMAN1, NCR3LG1, KDM7A, KLHDC9, TMPO, PEF1, LMBRD2, AIFM2, MVP, DLK2, STRADA, GSTCD, ARL13B, STK4, MAP3K9, ARL5B, LNPEP, TSTD1, VWA1, DNAJB14, TMED1, WDR83, IBTK, DDIT3, ITPK1, ZBTB34, FNDC3A, ZCCHC14, HIPK3, HMGCL, NR2C1, ZNF615, STXBP5, NFKBIE, UQCC2, ENDOD1, DBNDD2, RBM26, CPLANE1, SACK1A, RNF213, ZNF516, ARFGEF3, SMOC2, PGM3, NFIB, NIPAL1, SLC26A2, SDF2, ARPC2, FKBP14, ZNF426, BEX3, SLC5A3, MIER3, ANKRD36, C14orf132, C21orf91, SLC33A1, MAST4, PDS5B, PLEKHM3, MRPS12, ZNF219, MAPK14, BROX, TBCEL, RECQL, CIP2A, TIRAP, ELMOD2, MRPL28, IRS1, RPL38, ANKRD52, PUM1, CPNE2, SNX13, BBX, CCDC117, WASF2, KPTN, ZNF121, KIF16B, RAB34, HIPK2, WDR27, ANKHD1-EIF4EBP3, NF1, POLD4, ASB7, WDFY2, HOOK3, FRAS1, ANKRD17, ZNF623, WNT10A, ARHGAP45, ZNF736, MAML3, TTC21B, TM2D2, THAP4, UBL7, MPND, CEBPB, HECTD1, TSSC4, ROCK1, NEK4, CLMP, KIF14, CBFB, PSME2, NUP62CL, ING4, AOX1, RASAL2, CAMSAP2, IPO8, HSPA13, NBPF1, ZYG11B, SH3TC2, KAT6B, ACAP2, KIAA1958, MTMR9, ALMS1, SEC23A, PDE5A, MAP3K7, ABLIM1, ZDHHC20, KIF2A, RESF1, DUSP14, ZNF704, TAF1L, ISYNA1, SMC5, YBX2, HELZ, PIKFYVE, SKIL, ACACB, DBNDD1, RB1, CEP78, ATF3, CITED4, BACH2, ROPN1L, MBNL3, CDC42BPA, GDA, LY6K, TARBP1, ALDH6A1, DENND4A, SREK1, TUFT1, CCDC18, PROS1, ZNF616, LUZP1, TNRC6B, ZNF221, PHF6, TOPBP1, BTRC, NIPBL, SLC26A6, WDR4, TASOR2, ECT2, ANKS3, REST, MOB1B, KATNAL1, ATR, PISD, FAM161A, DOHH, HDAC9, OBSCN, ZNF501, DGKE, AGO2, RICTOR, ZNF106, CCDC120, UBASH3B, RTL8A, DLX4, RSF1, SGO1, RFXANK, TRAPPC8, SEMA3B, UTP20, CKAP2, PET100, TSC1, FHL2, BAIAP2, MIB1, DCAF7, ROCK2, MYCBP2, SEMA4G, RNF169, NDUFA13, MAZ, ST3GAL1, MTR, TMTC3, ITPKC, EIF4EBP2, AFMID, RAP1GAP, DOCK7, SEMA7A, RAB24, CUL5, INTS2, SKIC3, TMEM54, PSD3, PIGN, MTMR6, PRRC2C, COL4A4, TNPO1, PTPRU, SPTBN1, NOP9, MMP16, STXBP4, MAPK1, ALDH3A1, KCNAB2, ZSCAN23, DMXL2, SLC10A3, TRIM56, AGL, PEAK1, PRKDC, IFT80, ATRN, NEO1, PRTG, XRN1, PAFAH1B3, MYPN, DHPS, GLI3, TRPC1, SMS, ZNF559-ZNF177, PM20D2, EP300, TNRC18, EYA3, VASN, ZMAT3, DNAAF3, SCAI, ARHGAP5, RAB3GAP2, EML5, GCC2, BTBD8, ZC3H13, OLFML2B, QTRT2, BPTF, GAB1, TMC7, MX1, RGPD3, WWC2, MAFF, PQBP1, P2RY1, UCHL5, RDX, SASS6, CEP350, TPM1, FOXO3, AHNAK, RASA2, TMEM258, CHTOP, MIB2, ENTPD7, BMPR2, CHORDC1, FNIP1, TMEM131, GABRE, SARNP, MTIF3, SLF1, CNOT6, TMED7-TICAM2, TRIP11, METTL26, AZIN1, TMEM184C, KAT6A, GMCL1, DNAL4, RBM12B, DUSP7, ZNF48, SMN1, ASH1L, WDR19, SLC25A39, ZDBF2, STARD10, VPS13C, ADCY7, SLC35D1, KIF1B, TMEM205, ISG20, CREB1, ATL3, FKTN, SMARCB1, FAT4, CEP135, SLF2, SRSF5, MYLK, KITLG, S100A4, TPR, ANO6, TANC1, GM2A, CHD8, PDCD6IP, TM7SF2, P3H2, MMS22L, PKN2, TMTC2, TMEM51, USP37, DCAF8, FOXN2, DMXL1, PPIP5K2, IRF7, RNF24, GAPVD1, SCYL2, OAS2, MANBAL, CCDC102A, ZMIZ1, KMT2C, VPS50, LTB, ZNF845, ADAM22, SMCHD1, BTAF1, HEATR5B, NR3C1, ERN1, MTCL2, HSPA1A, ZBTB33, ZFY, CACFD1, DPP8, KICS2, ABHD2, CYP1B1, ANKRD26, DENND11, ATP2A3, TANC2, TRIM23, RBAK, WDR7, BTF3L4, TMOD2, GON4L, FOXN3, B3GNT7, DCTN3, PBRM1, STMN3, ARHGAP11B, ARFGEF2, CACNG8, TRIM44, FBXO21, POMK, SNRPB, HMGA2, SOS1, RASSF7, OBSL1, RALGPS2, KTN1, BICD2, GALNT12, CDK6, CANX, PDP2, TBCB, ATE1, EVA1A, BRWD3, NINJ1, NECTIN3, GAN, ZBED4, ZMYND8, MAP9, SLC68A1, CLTB, EDEM3, UBR3, FAM217B, ZNF273, MTBP, HSPA8, ACACA, SOCS5, NRIP1, RPGRIP1L, RPL24, NUP58, ZNF772, TMEM154, SNF8, MT1X, MAP3K20, GLUD2, RCBTB1, TTN, MRE11, NR2C2, SLC36A1, CDC7, PASK, SYT16, SLX1A, RAB26, BANF1, ECHS1, NKD1, CASP2, LMLN, YBX3, KIF20B, SLC44A1, PHF20L1, KBTBD6, SNAPC2, FAM110A, TMTC4, HNRNPCL1, XPO4, AKAP13, EDNRA, SLC25A1, ARNT, AQR, CEP126, PRKAR1B, MOK, TMEM14B, PAAF1, TGFBI, APBB1, FAT1, SATB2, NDUFA11, CACNB3, UEVLD, FAM193A, HNRNPH2, STXBP1, MKLN1, EIF2AK2, VPS13B, TMEM219, DOCK5, ERCC6, ITPRIPL2, OXR1, MLH3, RGPD2, BABAM1, GNAQ, PMF1, TTPAL, ZNF507, RAB13, COMT, LYRM7, RAB27B, LSM11, MOSPD2, PDS5A, COQ8B, PIM3, NFKB2, ICE2, ITM2C, BRD10, CLASP1, MRPL14, ARHGEF12, CAPNS1, FAM168A, UNC5B, FGD4, DSTYK, PER1, RPS27L, WNT4, ZNF808, RAPH1, TRIP10, TMEM134, IRAK4, DSG2, WNK1, AP4E1, LRP6, ZBTB41, ACBD4, CACNA2D1, ZNF562, ZIC5, KIF3B, MFGE8, SLC10A7, DDI2, ROBO1, MRPL27, LRRC37A3, MIGA1, MGA, TRRAP, POM121, SLC2A13, CRELD1, SMARCAD1, RBP5, COA3, KRT10, IL1RAP, DNHD1, PPM1L, ATL2, ZNF699, JARID2, INTS8, NFXL1, BABAM2, CHMP2A, BID, TCF20, ATP2B4, ARID2, OSBPL8, GOLIM4, HDGFL2, IREB2, SFT2D2, SMAD5, UBE4A, DGKH, DALRD3, NDUFAF3, SCAF11, HDAC4, PLA2G15, ZNF117, UBR5, SSH2, SLC35A3, LCA5, TICAM1, ZNF414, PREPL, ATF7IP, CPT1A, CGGBP1, KIF27, TNNT1, MAN1A1, ATG2B, C1QTNF6, ZNF236, USP34, KCTD12, MAF1, KIF5B, ZNF841, NOTCH1, KMT2E, CLCN3, ACER3, FAR1, BAZ2B, ARFGEF1, MED13L, BIK, ZBTB39, PFKFB2, CFAP44, RASSF8, KIAA1671, ZBTB43, ZNF444, NEMP1, SPG11, NT5E, SULT1A3, PAF1, TULP4, SCML2, INAFM1, ULK2, DPP3, SHPRH, FNBP1L, NIN, CADM4, HYCC2, ETV5, TRIP6, CCHCR1, ROBO3, GPR180, ZBTB22, CANT1, MON2, FDX2, MACF1, ANKRD50, STRIP2, PPIP5K1, RFC1, NEIL2, ZNF609, TBC1D5, HIPK1, ZYX, DMAP1, FAM169A, DHX33, RHOV, DCP1A, TRAF4, CEP290, EHD1, ARID3A, CREB3L2, PSMB9, FLT3LG, RAD50, TGOLN2, IKZF2, WDFY3
Column: 41467_2018_3590_MOESM7_ESM.xlsx-Data_S4_RNA-seq-Supplementary_Data_4_Lists_of_genes_up_and_down_regulated_in_C_EBPβ_knockdown_cells
Caption: identify C/EBPβ-regulated genes genome wide. We found that 1238 genes were consistently downregulated and 50**4**  Supplementary Data 4(XLSX 392 kb)

Genes (89): MAP2K2, KIT, CRK, NTRK2, EIF2A, CHEK1, CDC25A, CTNNB1, BCL2, MAPK14, CASP9, CREB1, BRCA1, ERBB2, NFKB1, TP53, CASP3, PTK2B, CAMK2A, EIF4EBP1, ESR1, SHC1, JAK2, SRC, KDR, MTOR, CHUK, JUND, CAV1, NFKBIE, JUNB, HSPB1, MAP2K3, HDAC8, CDC25C, STAT5A, RPS6KA5, MAP2K1, PIK3R1, GSK3B, MET, PDK1, TYK2, ICAM1, CDKN1B, RB1, FOXO1, PTK2, RAF1, STAT3, BAD, PDGFRB, RELA, CDKN1A, PRKAA1, NFKB2, STAT1, REL, HSP90AB1, PTEN, NFKBIA, IGF1R, CDK1, MDM2, STAT4, HSF1, FGFR1, KRT18, PTPN11, JAK1, MAPK6, JUN, RPS6KB1, GSK3A, YWHAZ, MAPK15, ITGB3, AKT1, BCL2L1, CHEK2, H2AX, ELK1, MAPT, EEF2K, CDK2, MYC, EIF4E, AKT2, EGFR
Column: 41467_2018_3590_MOESM12_ESM.xlsx-Data_S9_Antibody_Microarray-Supplementary_Data_9_Knockdown_of_C_EBPβ_in_C13_cells_decreases_phosphorylation_and_activation_of_survival_signals
Caption: by a pool of three nonoverlapping shRNAs in SKOV3 cells. In addition to the **9**  Supplementary Data 9(XLSX 29 kb)

Genes (337): IRX2, TBC1D32, MECOM, ZNF780B, YARS2, CDH8, GABRG1, FGF10, PLCB4, ELAVL4, ZNF300, PLCXD3, SEMA6D, CSMD1, BEND5, ANO3, ZNF221, DHRS2, DDX18, NLRP7, KCNIP4, GPAM, TAB3, IMMP2L, SLC19A1, IRF4, PRPS2, FSTL1, CDYL, MGMT, APP, SUMO3, KCNA4, IL36A, MAGEC2, KMT2C, NRK, ATRNL1, OR5AK2, CFAP90, TRPS1, OR52E2, ZNF750, STXBP6, NTM, GPD1L, PDLIM5, PENK, ZNF350, SRRM4, SPRY3, ARAP2, ZNF462, COL5A1, PAPSS1, TBX3, HEPH, SOX5, C8orf48, IMPG1, SPATA19, FBXL7, CHL1, PKHD1, RUNX1T1, CCDC91, ASPNAT, MSL3, MARCHF11, FSHR, ZBTB14, IPO8, BCL2L10, FBXO4, PSPC1, BMP2, ZNF613, KHDRBS3, KCNU1, TBC1D22A, PRSS54, PCSK2, GATA3, ARHGAP6, ACAD9, PABIR1, SERPINA7, VCX, CLVS2, ZNF763, TBX5, GLT1D1, SNAPC1, POU3F2, RADX, DPP10, SORCS1, ZNF596, PPP2R2C, KLHL8, HTR1E, PTPRT, MAFB, NTRK2, DEFB112, PBX1, OR51S1, CDH11, LRRC4C, FANK1, CNTN5, GRXCR1, CCT8L2, SYT10, IRX1, FAM135B, RBFOX1, ZFP28, DLG2, ZEB1, MVB12B, GRM7, CLEC3A, PTGER4, C8B, ADRA2A, TSKU, FRMPD4, TMEM200C, FMR1NB, ZNRF4, IKZF3, COL22A1, MROH2B, C6, XKR4, N4BP1, ARHGAP28, ANO5, PHACTR3, CCDC179, RALYL, ZNF85, TMEM39A, LRP1B, DYDC2, LUZP2, RESF1, TOM1L1, ALG10B, OPCML, HTR1A, ASXL3, SORCS3, SQOR, ACTRT1, GPR63, PIPOX, CNTN4, RPS6KA6, STAG1, SLC15A4, HNMT, USHBP1, GYPC, ZSCAN20, XYLT1, ZSCAN18, MCTP2, EBF1, SLC25A37, RIT2, TFAP2B, ZNF557, KCNK9, NEDD1, JPH2, HS3ST1, AR, SEL1L, SLC17A6, LRRTM4, TBC1D1, KIAA1217, TMEM38B, CHD9, GHITM, OR8B8, TAFA2, IL2, CXCR4, VMA21, PAX1, FUT9, MYOM2, CDH6, ZNF841, ZNF716, TSN, REG3G, GCFC2, SYT9, ZNF879, SLC44A1, TENM4, IL12RB2, CHD6, MAF, CTNNA2, RBM19, HSPB8, CNTNAP4, CLSTN2, SGCZ, SPATA6, CAPN13, GLI2, EPHA3, SH2D4B, MAGEE1, TRIM42, DLGAP1, NOL4, EDA2R, SLC22A12, GUCY2F, DCC, NRXN1, BHLHE22, PIK3C3, CNTNAP5, TFAP2D, ECI2, BICC1, CCL7, TLR4, ZFP36L2, EPB41L3, TMEM170B, CWH43, SOD3, NKAIN3, WWOX, MINDY3, VCX2, CERS3, MLLT1, GALC, HCN1, DYNLRB2, MAT2B, CHODL, PABPC4L, FGF13, GRIK2, FOXC1, NELL1, LHCGR, GLRX3, NRXN3, ZNF177, RB1CC1, PLA2G12B, ZNF521, TMEM114, FRG2C, NUMB, ARHGAP20, THSD7B, CNTN6, MANEA, KCNV1, KCTD8, XDH, OR5AS1, CRBN, CYLC2, ZNF12, ZFP64, IMPACT, OTOR, WDR33, GRIN3A, TRPC7, CNOT7, SYT4, ASIC2, METTL15, TP53TG3B, FAM181B, CA10, FAM163B, FHL5, AGBL4, TMEM132D, NRG3, ADCY2, LRRC70, SLC28A3, ZIC3, ZNF283, SETMAR, UNC5D, AKAIN1, OLFML1, DAB1, BRINP1, ABLIM2, LYZL1, DMD, LARGE1, ZNF790, DUSP26, SGCD, FRG1, LHFPL1, MUC2, AFF2, TOX3, GLT6D1, CCNG1, COL12A1, LONRF2, VWA5A, XPNPEP1, PEX5L, ST3GAL1, CCND1, RLIM, LRMDA, NSUN6, FAT3, ZNF610, DIP2C, DEFB115, HS6ST1, ISX
Column: 41467_2018_3590_MOESM6_ESM.xlsx-Data_S3_H3K9me3_ChIP-seq-Unnamed_17
Caption: On the other hand, a recent finding showing that the H**3**  Supplementary Data 3(XLSX 260 kb)

Paper: PMC5928165 (part 1 of 2)
